Paper: PMC9026767
Source: Rummagene, which extracts columns of genes from supplementary tables. Genes are given as human symbols even where the study used another organism, and not in the table's order.

Column: fgene-13-860268.nxml--Metabolic_associated_gene
Caption: Risk scores were based on gene expression levels multiplied by its corresponding regression coefficient (**Table 1**)  Twelve hypoxia-associated genes and corresponding coefficient valueANLNASPMCDCA8CENPEKIF14MCM2PLK1RACGAP1Risk scoreHigh: ≥ 0.47
Genes (8): PLK1 KIF14 MCM2 ASPM CENPE RACGAP1 CDCA8 ANLN
